Source: Rummagene, which extracts columns of genes from supplementary tables. Genes are given as human symbols even where the study used another organism, and not in the table's order.

Genes (33): ATM, ATR, CAMK2D, CAMK2G, CDC42BPB, CHEK1, CIT, LATS1, MTOR, PI4K2A, PI4K2B, PI4KA, PIK3C2A, PIK3C3, PKN1, PKN2, PKN3, PRKACA, PRKACB, PRKACG, PRKCA, PRKCD, PRKDC, RIOK2, ROCK1, ROCK2, RPS6KA1, RPS6KA3, RPS6KA4, RPS6KB1, STK38, STK38L, TRIM28
Column: media-1.pdf-1-AKT2

Genes (26): ABL2, ACVR1, ACVR1B, AXL, BMPR1A, BMPR2, BRAF, CSK, DDR1, EGFR, EPHA2, EPHA3, EPHA4, EPHA7, EPHB2, EPHB4, FER, FGFR1, FYN, IGF1R, ILK, INSR, IRAK1, JAK1, LYN, MET
Column: media-1.pdf-1-ABL1

Genes (8): DCK, IPMK, PGK1, PIKFYVE, PIP4K2A, PIP4K2C, PIP5K1A, PKM
Column: media-1.pdf-3-CHKA_CHKB

Genes (10): MAP3K5, MAP3K6, PAK4, SLK, STK10, STK3, STK4, STRADA, TAOK1, TAOK2
Column: media-1.pdf-3-MAP3K3_MAP3K4

Paper: PMC11042293
